Source: Rummagene, which extracts columns of genes from supplementary tables. Genes are given as human symbols even where the study used another organism, and not in the table's order.

Genes (72): SOD1, KITLG, IL7, TIMP2, CCL5, UCN3, CCL7, IL13, TNF, MMP9, SERPINA1, C3, IGFBP3, HAVCR1, PGF, GOT1, B2M, POMC, BDNF, NAP1L4, IGFBP2, VEGFA, SCGB1A1, FGF4, CXCL3, LCN2, SFTPD, CCL1, LTA, S100A12, CCL23, TF, MPO, CCL20, CD40, CCL25, HMGB1, VWF, HGF, IL5, IL2, TSLP, ICAM1, MMP2, IL4R, CCN2, IL6R, SERPINA7, IL1RN, MMP3, IL4, IL11, IL3, MMP10, SHBG, IL15, SERPINE1, TNFRSF1B, IL10, IL18, CCL2, CD40LG, CRP, CXCL5, CCL8, AGER, MMP7, TIMP1, EGF, IL6, CCL13, IL17A
Column: pone.0038629.s002.xls-analytes142_stats-Unnamed_1
Caption: however, in these cases, only data from RBM was used in the biomarker analysis. **Table S1**  Full table listing number of missing values, median (IQR) in each group, test employed (parametric vs. non-parametric) and group-wise comparison significance for all 142 analytes. (XLS)  Click here for additional data file

Paper: PMC3373533
